Source: Rummagene, which extracts columns of genes from supplementary tables. Genes are given as human symbols even where the study used another organism, and not in the table's order.

Genes (6): ANK1, HBG2, HEMGN, MYL9, RBPMS2, UBE2O
Column: Table_1.xlsx-Table_S4-Table_S4_Primer_sequences_for_HAPH-associated_gene_signatures

Genes (2229): A2M, AARS2, ABCA2, ABCA5, ABCB1, ABCC4, ABCD2, ABCE1, ABHD14A, ABHD4, ABI2, ABL2, ABLIM1, ABLIM3, ABO, ABTB3, ACACB, ACAD11, ACADSB, ACAP1, ACOT2, ACOT7, ACRBP, ACSL1, ACSL6, ACTR3B, ACTR3C, ADAM19, ADAM22, ADAM28, ADAMTS10, ADAMTS17, ADAMTS6, ADARB1, ADAT2, ADGRG1, ADGRG3, ADGRG5, ADGRL1, ADHFE1, ADPRM, ADRB2, AEBP2, AEN, AFAP1, AFF1, AFF3, AFG2A, AGAP1, AGAP2, AGBL3, AGBL5, AGK, AGL, AGMAT, AGPAT5, AHI1, AIDA, AIF1, AK3, AK5, AK9, AKAP12, AKAP19, AKR1C3, AKT3, AKTIP, ALAS2, ALDH18A1, ALDH1A2, ALDH5A1, ALG10, ALG9, ALKBH8, ALMS1, ALOX12, ALOX5AP, ALS2, AMIGO2, AMMECR1, AMN1, ANAPC10, ANGPTL1, ANK1, ANK2, ANK3, ANKAR, ANKH, ANKMY1, ANKRD12, ANKRD26, ANKRD36, ANKRD36B, ANKRD36C, ANKRD37, ANKRD44, ANKRD46, ANKRD52, ANKRD55, ANKZF1, ANXA2R, ANXA3, AOPEP, AP1S3, AP3M2, AP4S1, AP5M1, APBA2, APBB1, APMAP, APOBEC3A, APOBEC3D, APOBEC3H, APOLD1, APP, APPL2, AQP3, AQR, ARAP2, ARB2A, AREG, ARG2, ARHGAP10, ARHGAP12, ARHGAP15, ARHGAP25, ARHGAP26, ARHGAP32, ARHGAP42, ARHGAP5, ARHGAP6, ARHGEF12, ARHGEF18, ARHGEF28, ARHGEF3, ARHGEF9, ARID1B, ARID5B, ARL10, ARL15, ARL4C, ARL6, ARMCX4, ARPC5L, ARSK, ASB3, ASTE1, ASTN2, ATAD1, ATAD2, ATAD5, ATF7IP, ATF7IP2, ATG14, ATG16L1, ATG5, ATL1, ATM, ATOSA, ATP10A, ATP10D, ATP1A3, ATP2A3, ATP2B4, ATP6V0E2, ATP8A1, ATP8B2, ATP8B4, ATR, ATXN1, ATXN7, ATXN7L1, AUTS2, AVEN, AXIN1, B3GAT1, B3GLCT, B3GNT7, BACE2, BACH2, BAG2, BANK1, BBOF1, BBS1, BBS4, BBS9, BCAR3, BCAS3, BCAS4, BCKDHB, BCL11B, BCL2, BCL2L1, BCL7A, BDH1, BDH2, BDP1, BEND2, BEST1, BEX2, BEX3, BFSP1, BICD1, BICDL1, BIN1, BIRC3, BIVM, BLK, BLNK, BLOC1S5, BLTP1, BMPR1A, BMS1, BNC2, BORCS5, BPGM, BRIP1, BRMS1L, BTBD10, BTBD9, BTG1, BTLA, BTN3A1, BTRC, C10orf88, C11orf65, C12orf42, C12orf57, C12orf75, C17orf67, C19orf33, C1QA, C1QB, C1orf21, C5orf22, C5orf63, CA2, CABP5, CACNA2D2, CADM1, CALD1, CAMK1D, CAMK2D, CAMK4, CAMKMT, CAMP, CAPN12, CAPRIN2, CAPS2, CARD11, CARF, CASD1, CASK, CASP8, CASS4, CATSPERB, CAVIN2, CBLB, CBLL1, CBR4, CBY1, CC2D1B, CCDC102B, CCDC138, CCDC14, CCDC141, CCDC152, CCDC180, CCDC191, CCDC50, CCDC66, CCDC7, CCDC91, CCL28, CCL3, CCL3L3, CCL4, CCL4L2, CCL5, CCNC, CCND2, CCND3, CCNH, CCNT1, CCNT2, CCR4, CCR6, CCR7, CCSER1, CCSER2, CD160, CD19, CD1C, CD2, CD200, CD200R1, CD226, CD24, CD247, CD27, CD28, CD2AP, CD320, CD38, CD3D, CD3E, CD3G, CD40LG, CD5, CD6, CD69, CD7, CD70, CD72, CD74, CD79A, CD8A, CD8B, CD9, CD96, CDC14A, CDC14B, CDC23, CDC25B, CDC37L1, CDC42SE2, CDC7, CDCA7, CDCA7L, CDHR3, CDIN1, CDK14, CDK17, CDK6, CDK8, CDKAL1, CDKL1, CDKL3, CDKL5, CDKN1B, CDKN2A, CDKN2AIP, CEACAM21, CELF2, CEMIP2, CENPC, CENPK, CENPM, CENPO, CENPP, CENPV, CEP120, CEP126, CEP128, CEP162, CEP68, CEP70, CEP78, CEP85L, CEP95, CEP97, CERCAM, CERS4, CETN3, CFAP161, CFAP20, CFAP210, CFAP36, CFAP44, CFAP97, CFAP97D2, CFD, CFL2, CHCHD6, CHD1L, CHD7, CHD8, CHEK1, CHI3L2, CHIC1, CHMP7, CHODL, CHORDC1, CHPF, CHST12, CHSY3, CIMAP2, CITED2, CKAP5, CLC, CLDN5, CLEC1B, CLEC2D, CLEC4C, CLIC3, CLK4, CLSTN3, CLU, CLYBL, CMC1, CMSS1, CMTM5, CMTM8, CMTR2, CNKSR2, CNOT6L, CNPY4, CNST, COBLL1, COG6, COL19A1, COL6A2, COLGALT2, COPS7B, COQ10A, COQ7, COX10, CPLANE1, CPNE5, CRELD1, CREM, CRIM1, CRIP1, CRIP2, CROT, CRPPA, CRY1, CRY2, CRYBG1, CRYZ, CSGALNACT1, CSKMT, CSNK1G1, CSNK1G3, CST3, CST7, CSTF1, CSTF2, CSTPP1, CTC1, CTDSPL2, CTLA4, CTPS1, CTSF, CTSW, CTTN, CUBN, CUX2, CWF19L1, CWF19L2, CXCL10, CXCL2, CXCL5, CXCL8, CXCR2, CXCR3, CXCR4, CXCR5, CYB561, CYB561D1, CYFIP2, CYP2F1, CYP2R1, DAAM1, DAB1, DAB2, DAPK2, DBF4, DBN1, DCAF17, DCAF4, DCP1B, DDHD2, DDIT4, DDX10, DDX31, DDX6, DEFA3, DENND11, DENND1B, DENND2C, DENND2D, DENND4C, DENND5B, DENND6A, DEPDC5, DERL3, DET1, DGKA, DGKD, DGKH, DHCR7, DHFR, DHRS13, DHRS3, DHX40, DIDO1, DIMT1, DIP2A, DIP2C, DIPK1A, DISP1, DLG2, DLG3, DLGAP1, DMGDH, DMTF1, DMTN, DNAJA3, DNAJB1, DNAJB14, DNAJB4, DNAJC9, DNM3, DNMT1, DOCK10, DOCK3, DOCK9, DOK6, DOP1A, DPP4, DRAXIN, DRC2, DROSHA, DTHD1, DTNB, DTWD2, DTX3, DUSP1, DUSP10, DUSP14, DUSP16, DUSP2, DYNC2H1, DYNLT2B, DYRK2, DZIP3, E2F5, EARS2, EBF1, ECHDC2, EDA, EDARADD, EDRF1, EED, EEF2K, EEIG1, EFCAB7, EFHC2, EFNA5, EGFL7, EGLN3, EHBP1, EHD3, EID3, EIF2AK1, EIF2AK3, EIF5A2, ELAPOR1, ELAPOR2, ELL2, ELMO1, ELOVL6, ELOVL7, ELP2, ELP4, EML4, EML5, ENDOD1, ENKUR, ENO2, ENOSF1, ENPP3, ENPP4, ENPP5, EOMES, EPB41, EPB41L4A, EPB41L5, EPHA4, EPHX2, EPHX4, EPM2A, EPN2, EPS8L2, ERBB2, ERCC6L2, EREG, ERN1, ERP27, ERVK3-1, ESAM, ESCO1, ESR2, ESYT1, ETAA1, ETS1, EVA1C, EVL, EXOC2, EXOC4, EXOC5, EXOC6B, EXOG, EXOSC2, EXOSC9, EXPH5, F13A1, F2R, FAAH2, FAF1, FAHD2B, FAIM, FAM117A, FAM120B, FAM153A, FAM169A, FAM222B, FAM227B, FAM229B, FAM24B, FANCB, FANCC, FANCD2, FANCI, FANCM, FARS2, FASLG, FAXDC2, FBF1, FBLN5, FBXL17, FBXL4, FBXO10, FBXO21, FBXO3, FBXO32, FBXO4, FBXO44, FBXO5, FBXW4, FBXW8, FCER1A, FCER1G, FCER2, FCGR2B, FCGR3A, FCGR3B, FCHSD2, FCMR, FCN1, FCRL1, FCRL2, FCRL3, FCRL5, FCRL6, FCRLA, FEN1, FEZ1, FGFBP2, FHIP1A, FHL1, FIGNL1, FIP1L1, FIRRM, FKBP11, FKBP5, FKTN, FLT3LG, FMNL3, FN3K, FNBP1L, FOCAD, FOS, FOXJ3, FOXP1, FRMD4A, FRMPD3, FRYL, FSIP1, FTH1, FTL, FTO, FUT8, FXYD1, FXYD2, FXYD7, FYN, FZD3, G0S2, G2E3, G3BP1, GAB1, GAB3, GABARAP, GADD45A, GALK2, GALM, GAPDH, GATA2, GATA3, GBP5, GCC1, GCC2, GCFC2, GCLM, GCN1, GCNT4, GCSAM, GCSAML, GDAP1, GDPD1, GEMIN5, GEMIN8, GEN1, GET1, GFI1, GFI1B, GGT7, GIMAP5, GIPC1, GK5, GLCCI1, GLMN, GLS, GNAL, GNAO1, GNAQ, GNB5, GNG11, GNG2, GNG7, GNLY, GNPTAB, GOLGA8A, GOLGA8B, GOPC, GP1BA, GP1BB, GP9, GPA33, GPAM, GPATCH1, GPATCH8, GPD1L, GPHN, GPHRA, GPHRB, GPR171, GPR174, GPR18, GPR68, GPRIN3, GPX7, GRAMD2B, GRAP2, GRAPL, GRIP1, GRK5, GRPEL2, GSDMB, GSPT2, GSR, GSTCD, GSTM1, GSTM2, GSTM3, GTF2H2, GTF2IRD2, GTF3C1, GUCY1B1, GUF1, GXYLT1, GYPC, GZMA, GZMB, GZMH, GZMK, GZMM, H1-2, H1-3, H1-4, H1-5, H2AC11, H2AC12, H2AC13, H2AC14, H2AC15, H2AC16, H2AC17, H2AC20, H2AC21, H2AC6, H2AC8, H2BC11, H2BC15, H2BC6, H2BC7, H2BC9, H3C1, H3C10, H3C2, H3C4, H4C16, H4C3, H4C4, H4C5, H4C6, H4C8, HABP4, HACD3, HACE1, HAPLN3, HAUS3, HAUS5, HBA1, HBA2, HBB, HBD, HBG2, HBS1L, HCAR2, HDC, HDDC2, HDHD3, HEATR5B, HEG1, HELB, HELLS, HELQ, HEMGN, HEMK2, HENMT1, HERC1, HERC4, HFM1, HGD, HIBCH, HIP1R, HIVEP1, HIVEP2, HIVEP3, HLA-DPA1, HLA-DPB1, HLA-DQA1, HLA-DQB1, HLA-DRA, HLA-DRB1, HLCS, HLTF, HNRNPLL, HOMER2, HOOK2, HOPX, HOXB2, HPGD, HS2ST1, HS3ST3B1, HSD17B7, HSF2, HSF5, HSP90B1, HSPA13, HSPA1A, HSPA1B, HSPA5, HTR1F, IARS1, ICE2, ICOS, IER3, IFI27, IFI30, IFITM1, IFITM2, IFITM3, IFNG, IFNLR1, IFT122, IFT172, IFT38, IFT54, IFT74, IFT80, IGF2BP3, IGLL5, IGSF8, IKZF1, IKZF2, IKZF3, IL12RB2, IL18R1, IL18RAP, IL1B, IL21R, IL2RA, IL2RB, IL2RG, IL32, IL3RA, IL5RA, IL7, IL7R, IMMP1L, IMMP2L, INO80D, INPP4B, INPP5A, INPP5B, INTS13, INTS14, INTS4, INTS7, INVS, IPO11, IQCB1, IQCN, IRF4, ISG15, ISG20, ISYNA1, ITFG2, ITGA2B, ITGA4, ITGA6, ITGB1, ITGB3, ITGB3BP, ITGB7, ITK, ITM2A, ITM2C, ITPR1, ITPR3, ITPRIPL1, JADE3, JAKMIP1, JAKMIP2, JAM3, JAZF1, JCHAIN, JMY, JRKL, JUN, KANK1, KANSL2, KANTR, KAT2B, KAT6A, KATNAL1, KBTBD3, KBTBD4, KCNA3, KCNH8, KCNQ5, KDM4A, KDM5D, KDM6A, KDM8, KHDRBS2, KIAA0586, KIAA0825, KIAA1328, KIAA1586, KIF18A, KIF19, KIF20B, KIF21A, KIF21B, KIF2A, KIF3A, KIFAP3, KIFBP, KIFC3, KIR2DL1, KIR2DL3, KIR2DL4, KIR2DS4, KIR3DL1, KIR3DL2, KIZ, KLF12, KLF2, KLF5, KLHDC1, KLHDC2, KLHDC4, KLHL11, KLHL14, KLHL22, KLHL27, KLHL28, KLRB1, KLRC1, KLRC2, KLRC3, KLRC4, KLRD1, KLRF1, KLRG1, KLRK1, KNTC1, KPNA5, KRABD5, KRR1, L2HGDH, L3HYPDH, L3MBTL4, LAG3, LAIR2, LANCL1, LARGE1, LAT, LAX1, LBH, LCK, LCLAT1, LCN2, LDAH, LDHB, LDLRAP1, LDOC1, LEF1, LEKR1, LGALSL, LGMN, LGR6, LIG1, LILRA4, LIMA1, LIME1, LIN9, LINGO2, LINS1, LIPC, LLGL2, LMAN1, LMF1, LMO7, LNPEP, LNX2, LOC102723407, LPAR5, LPIN1, LRBA, LRCH3, LRIF1, LRIG1, LRPPRC, LRRC69, LRRC8C, LRRCC1, LSG1, LSR, LST1, LTA, LTB, LTBP1, LTBP4, LTF, LY6G6F, LY75, LY9, LYAR, LYPD2, LYZ, LZTS2, MACF1, MACROD2, MAD2L1, MAF, MAFB, MAGED1, MAGEF1, MAGI3, MAK16, MAL, MAML2, MAP1A, MAP3K7CL, MAP3K9, MAP4, MAP4K1, MAP4K5, MAP9, MAPK13, MAPK8, MAPRE2, MARCHF9, MAST4, MATK, MAX, MBD5, MBIP, MBNL3, MBOAT2, MCCC2, MCM2, MCM3, MCM6, MCM8, MCM9, MCOLN2, MCPH1, MCTP2, MDN1, MED12L, MED17, MED18, MEIS1, METAP1, METAP1D, METTL13, METTL14, METTL15, METTL16, METTL18, METTL25, METTL2A, METTL2B, METTL4, METTL8, MFAP3, MFAP3L, MFSD2B, MFSD6, MFSD8, MGA, MGAT4A, MGAT5, MGLL, MIA3, MICAL3, MINDY2, MIPEP, MISP3, MKI67, MLC1, MLF1, MLH3, MLLT11, MLLT3, MLLT6, MLYCD, MMD, MMP23B, MMRN1, MMS22L, MNAT1, MORC4, MORN1, MORN3, MPHOSPH9, MPIG6B, MPZL3, MRFAP1L1, MRNIP, MRPL10, MRPS30, MRTFB, MS4A1, MS4A7, MSANTD2, MSANTD3, MSANTD7, MSC, MSH2, MSI2, MSRB3, MT1X, MT2A, MTA3, MTAP, MTBP, MTERF1, MTERF2, MTERF4, MTFMT, MTFP1, MTMR1, MTMR2, MTMR8, MTR, MTREX, MTRF1, MTRFR, MTURN, MTX3, MUTYH, MVB12B, MXRA7, MYBL1, MYBL2, MYC, MYEF2, MYL4, MYL9, MYLK, MYO1D, MYO3B, MYO6, MYOM2, MZB1, NAA15, NAA40, NAE1, NAMPT, NAP1L4, NAP1L5, NARS2, NBEA, NBPF3, NCALD, NCAM1, NCAPD3, NCAPG2, NCBP1, NCK2, NCKAP1, NCOA5, NCOA7, NCOR2, NCR1, NCR3, NDC80, NDFIP1, NDFIP2, NDRG3, NDUFAF5, NDUFAF6, NEDD1, NEIL1, NEIL2, NEK1, NEK11, NELL2, NEMP2, NEO1, NET1, NEXMIF, NFATC2, NFATC3, NFKBIA, NIBAN1, NIBAN3, NIP7, NIPA1, NIPAL3, NIPSNAP1, NKG7, NLK, NLRC3, NLRP2, NME7, NME8, NMNAT3, NMT2, NMUR1, NOC3L, NOD1, NOL11, NOL9, NOP58, NPAT, NPC1, NPDC1, NPHP3, NPIPB13, NPRL2, NPRL3, NR3C2, NR4A3, NRCAM, NRF1, NRGN, NSD2, NSG1, NSMCE3, NT5C3A, NT5E, NTRK1, NUBPL, NUCB2, NUDCD1, NUDT8, NUGGC, NUP133, NUP155, NUP160, NUP205, NUP35, NUP54, NUP88, NUSAP1, NVL, OCIAD2, ODC1, ODF2L, OFD1, OGA, OGFOD1, OGT, OPTN, OR4D1, ORC2, ORC4, ORC5, ORMDL3, OSBPL10, OSBPL3, OSBPL7, OSGEPL1, OTUD6B, OTUD7B, OXCT1, OXNAD1, P2RX5, P2RY10, P2RY12, P2RY14, P2RY8, PACS1, PAFAH2, PAG1, PALD1, PALM2AKAP2, PALS2, PAM, PARN, PARP11, PARP15, PARP16, PARP2, PARP8, PARPBP, PASK, PATJ, PATL2, PAWR, PAX5, PBX1, PBX4, PBXIP1, PCBP4, PCCA, PCDH9, PCED1B, PCM1, PCNX1, PCNX2, PCSK1N, PDE3B, PDE4D, PDE5A, PDE7A, PDGFA, PDGFD, PDIA4, PDIK1L, PDK1, PDLIM1, PDZD4, PDZK1IP1, PELI1, PERP, PEX1, PEX13, PEX3, PF4, PF4V1, PFKP, PGAP1, PGAP2, PGM2L1, PGRMC1, PHACTR2, PHAX, PHC3, PHF13, PHLDB2, PHLDB3, PHOSPHO2, PHTF2, PIAS2, PIBF1, PIGB, PIGK, PIGL, PIGW, PIK3C2B, PIK3IP1, PIK3R1, PIK3R3, PIM2, PIP4K2A, PIP4K2C, PITPNC1, PITPNM2, PJA1, PKHD1L1, PKIA, PKIG, PLA2G12A, PLA2G6, PLAG1, PLCB1, PLCG1, PLCL1, PLCXD2, PLEKHA1, PLEKHA5, PLEKHB1, PLEKHF1, PLEKHG1, PLEKHG3, PLPP1, PLXNA4, PM20D2, PMS2, PNMA1, POGLUT3, POLR1B, POLR1E, POLR3B, POLR3D, POLR3F, POMT1, POMZP3, POP1, POU2AF1, POU2F1, PPAT, PPBP, PPIL1, PPIL4, PPM1K, PPP1R13B, PPP1R14A, PPP1R16B, PPP1R9A, PPP2R1B, PPP2R2B, PPP2R5C, PPP3CC, PPT2, PPWD1, PRAG1, PRDM1, PRELID2, PREPL, PRF1, PRH1, PRIM2, PRKAA1, PRKACB, PRKAR1B, PRKAR2B, PRKCA, PRKCH, PRKCQ, PRKN, PRKX, PRMT2, PRMT3, PROK2, PRORP, PROS1, PRP4K, PRPF39, PRPF40B, PRR5, PRR5L, PRRC1, PRSS23, PRSS57, PRUNE1, PRXL2A, PSAP, PTCD3, PTCH1, PTCRA, PTGDR, PTGDS, PTGER4, PTGS1, PTMS, PTPN22, PTPN4, PTPN7, PTPRCAP, PTPRK, PTPRM, PTPRS, PUS10, PUS7, PUS7L, PVALB, PVRIG, PYCR2, PYCR3, PYGO2, PYHIN1, PYROXD1, PYROXD2, PZP, QRSL1, QTMAN, R3HDM1, RAB11FIP5, RAB27B, RAB29, RAB30, RAB39B, RAB6B, RABGAP1L, RAD18, RAD51B, RAD54L2, RADX, RALGAPA1, RALGAPB, RALGPS2, RAMP1, RAP1GAP2, RAPGEF6, RARS2, RASA1, RASA2, RASA3, RASAL3, RASGEF1A, RASGRF2, RASGRP1, RASSF1, RBL1, RBL2, RBM19, RBM28, RBM34, RBM48, RBPMS2, RCAN3, RCN2, RECQL5, RELL2, RESF1, RETREG1, RFC3, RFC4, RFLNB, RFTN1, RFWD3, RFX3, RFX7, RGP1, RGPD1, RGPD2, RGPD8, RGS1, RGS18, RGS7, RGS9, RHEX, RHOBTB3, RHOH, RHOXF1, RIC3, RIMKLB, RINL, RINT1, RIOX1, RLIG1, RNF121, RNF125, RNF144A, RNF157, RNF19A, RNF216, RNGTT, RORA, RPAP2, RPRD2, RPTOR, RPUSD2, RRAS2, RRM1, RRM2, RRP1B, RSU1, RTKN2, RTTN, RUNX1, RUNX2, RYK, S100A10, S100A11, S100A12, S100A4, S100A6, S100A8, S100A9, S100B, S100PBP, S1PR1, S1PR5, SACM1L, SAMD12, SAMD3, SAMSN1, SARM1, SAT1, SATB1, SBK1, SC5D, SCAI, SCAPER, SCFD2, SCGB2B2, SCGB3A1, SCMH1, SCML4, SCN1B, SCN3A, SDHAF4, SEC14L2, SEC61A2, SEL1L3, SELENOI, SELP, SENP7, SEPTIN1, SEPTIN11, SEPTIN5, SEPTIN6, SERINC5, SERPINA1, SERPINF1, SERPINI1, SESN3, SETBP1, SETDB2, SFI1, SFMBT1, SFXN1, SGCB, SGCD, SGPP1, SGSM1, SH2D1A, SH2D1B, SH2D2A, SH2D3A, SH3BGRL2, SH3YL1, SHISAL2A, SHPRH, SIDT1, SIMC1, SIRPG, SIT1, SKAP1, SLA2, SLAIN1, SLAMF1, SLAMF6, SLAMF7, SLC14A1, SLC16A1, SLC16A10, SLC16A7, SLC1A7, SLC24A3, SLC25A12, SLC25A26, SLC25A32, SLC25A38, SLC25A4, SLC25A42, SLC2A1, SLC2A11, SLC2A13, SLC2A3, SLC30A4, SLC35D1, SLC35D4, SLC35F2, SLC38A1, SLC38A5, SLC39A10, SLC39A8, SLC41A1, SLC41A2, SLC43A1, SLC4A4, SLC4A5, SLC4A7, SLC5A3, SLC67A2, SLC7A6, SLC9A7, SLC9B1, SLC9B2, SLCO4C1, SLF1, SLFN12L, SLFN13, SLFN5, SMARCA2, SMARCAD1, SMARCAL1, SMC4, SMCHD1, SMG6, SMIM5, SMKR1, SMOX, SMPD3, SMPD4, SMYD3, SMYD5, SNRK, SNRPN, SNX22, SNX25, SOCS1, SOCS2, SOS1, SOX5, SP140, SP4, SPACA9, SPAG16, SPAG6, SPARC, SPATS2, SPEF2, SPIB, SPICE1, SPIN1, SPOCD1, SPOCK2, SPON2, SPRY3, SPTAN1, SPTBN1, SPX, SRSF7, SRSF8, SSX2IP, ST3GAL3, ST6GAL1, ST6GALNAC4, ST6GALNAC6, ST7L, ST8SIA1, ST8SIA6, STAM, STAMBPL1, STAP1, STARD9, STAT4, STAU2, STIM2, STK17A, STK26, STK38, STK39, STK4, STMN1, STMN3, STOM, STON2, STRBP, STRN, STT3A, STXBP4, STXBP5, STYX, SUPT3H, SUPV3L1, SV2C, SVIP, SYCE1L, SYNC, SYNE1, SYNE2, SYNGAP1, SYT11, SYTL2, SYTL3, TAFA1, TAL1, TARP, TARS3, TASP1, TBC1D10C, TBC1D19, TBC1D31, TBC1D32, TBCK, TBP, TBX21, TC2N, TCAF1, TCEA3, TCEANC, TCF12, TCF4, TCF7, TCL1A, TCP10L, TCTN3, TDP1, TEC, TENM1, TENT5C, TESPA1, TET1, TEX9, TFDP2, TFPI, TGFBR2, TGFBR3, THAP6, THBS1, THEM4, THEMIS, THRA, TIFA, TIGIT, TIMELESS, TIMM21, TIMM23B, TIMP1, TIPARP, TKTL1, TLE1, TLE5, TLK1, TMC8, TMEM106B, TMEM106C, TMEM109, TMEM116, TMEM117, TMEM131L, TMEM135, TMEM140, TMEM143, TMEM14A, TMEM156, TMEM161B, TMEM181, TMEM185B, TMEM204, TMEM209, TMEM245, TMEM25, TMEM263, TMEM267, TMEM273, TMEM40, TMEM45B, TMEM63A, TMEM64, TMEM67, TMIGD2, TMSB10, TNF, TNFAIP3, TNFAIP8, TNFRSF13B, TNFRSF13C, TNFRSF17, TNFRSF18, TNFRSF25, TNFRSF4, TNFSF4, TNIK, TNIP3, TNKS, TNNC2, TNRC6B, TNRC6C, TOGARAM1, TOGARAM2, TOP6BL, TOX, TOX2, TPD52, TPM2, TPST2, TRABD2A, TRAF1, TRAF3IP2, TRAF4, TRAF5, TRAF6, TRAPPC2, TRAPPC2B, TRAPPC3L, TRAPPC9, TRAT1, TREML1, TRERF1, TRIB2, TRIM23, TRIM32, TRIM35, TRIM37, TRIM39, TRIM58, TRIM59, TRIM62, TRIP4, TRMT11, TRMT13, TRMT1L, TRMT2B, TRMT61B, TRPC1, TRUB1, TSC22D1, TSC22D3, TSEN2, TSEN54, TSGA10, TSHZ2, TSLIG3A, TSLIG3B, TSPAN13, TSPAN18, TSPAN2, TSPAN5, TSPAN9, TSPYL2, TSPYL4, TSTD1, TTC12, TTC13, TTC14, TTC16, TTC27, TTC28, TTC33, TTC38, TTC39B, TTI1, TTLL5, TTN, TUBA4A, TUBA8, TUBB1, TUBD1, TUBGCP4, TUBGCP5, TULP3, TUT4, TVP23C, TWF1, TXK, TXLNG, TXNIP, TYMS, TYROBP, TYW1B, TYW5, UAP1, UBASH3A, UBE2O, UBE3D, UBR1, UBR3, UBR7, UGCG, UGP2, UHRF2, ULK4, UMAD1, UMPS, UPRT, URB1, URB2, USP11, USP24, USP28, USP34, USP37, USP45, USP46, USP47, USP53, USP54, USP9Y, UST, UTP20, UTP25, UTRN, UTY, VAPB, VAV3, VCAN, VCL, VEGFB, VEZT, VIM, VIPR2, VIRMA, VMO1, VPS13A, VPS50, VSIG1, VWA8, WDHD1, WDPCP, WDR20, WDR3, WDR35, WDR36, WDR47, WDR54, WDR59, WDR75, WDR76, WDR89, WEE1, WHAMM, WHRN, WRN, WWOX, XCL1, XCL2, XKR6, XNDC1N, XRRA1, YAE1, YEATS4, YES1, YPEL1, YTHDC2, ZAP70, ZBED6, ZBP1, ZBTB1, ZBTB16, ZBTB20, ZBTB25, ZBTB37, ZBTB38, ZBTB49, ZC2HC1C, ZC3H11A, ZC3H12B, ZC3H12D, ZC3H8, ZC3HAV1, ZC3HC1, ZC4H2, ZCCHC4, ZCCHC7, ZCWPW1, ZDBF2, ZDHHC13, ZDHHC21, ZEB1, ZFAND4, ZFAT, ZFP14, ZFP30, ZFP36L2, ZFP62, ZFP64, ZFP82, ZFP90, ZFYVE26, ZFYVE28, ZFYVE9, ZHX2, ZKSCAN8, ZMAT4, ZMYM1, ZMYND11, ZNF10, ZNF101, ZNF107, ZNF138, ZNF14, ZNF141, ZNF146, ZNF180, ZNF181, ZNF182, ZNF200, ZNF22, ZNF224, ZNF227, ZNF232, ZNF234, ZNF248, ZNF250, ZNF253, ZNF254, ZNF26, ZNF260, ZNF266, ZNF268, ZNF273, ZNF274, ZNF28, ZNF280C, ZNF282, ZNF286A, ZNF287, ZNF292, ZNF329, ZNF331, ZNF337, ZNF345, ZNF354B, ZNF365, ZNF367, ZNF37A, ZNF383, ZNF385D, ZNF407, ZNF41, ZNF420, ZNF426, ZNF43, ZNF431, ZNF439, ZNF440, ZNF441, ZNF449, ZNF45, ZNF460, ZNF461, ZNF483, ZNF484, ZNF486, ZNF493, ZNF506, ZNF507, ZNF510, ZNF512, ZNF519, ZNF525, ZNF528, ZNF529, ZNF540, ZNF544, ZNF549, ZNF551, ZNF559, ZNF564, ZNF565, ZNF566, ZNF567, ZNF568, ZNF569, ZNF570, ZNF571, ZNF573, ZNF585B, ZNF587B, ZNF595, ZNF600, ZNF605, ZNF606, ZNF614, ZNF615, ZNF624, ZNF626, ZNF644, ZNF649, ZNF66, ZNF664, ZNF678, ZNF680, ZNF681, ZNF682, ZNF683, ZNF699, ZNF7, ZNF700, ZNF708, ZNF709, ZNF714, ZNF717, ZNF718, ZNF721, ZNF724, ZNF736, ZNF737, ZNF749, ZNF75A, ZNF75D, ZNF765, ZNF766, ZNF780B, ZNF782, ZNF786, ZNF790, ZNF805, ZNF808, ZNF813, ZNF827, ZNF83, ZNF831, ZNF84, ZNF841, ZNF844, ZNF85, ZNF875, ZNF880, ZNF891, ZNF91, ZNF92, ZNF93, ZNHIT6, ZRANB2, ZSCAN12, ZSCAN18, ZSCAN26, ZSCAN32, ZSWIM5, ZUP1, ZXDA, ZZZ3
Column: Table_1.xlsx-Table_S5-Unnamed_4

Genes (115): ADAM2, ADIPOR1, AHSP, ALAS2, ALDH1L1, ANK1, ANKRD9, AQP1, ARHGAP28, ASB4, BBOF1, BCL2L1, BNIP3L, BPGM, CA1, CDH10, CLCA1, CNTN1, CREG1, CT45A1, CTNNAL1, CXCL8, DCAF12, DMTN, E2F1, EPB42, FAXDC2, FECH, FGG, FIBIN, FOLH1, FOLR3, FRMD1, GABRA2, GATA1, GLRX5, GMPR, GNA12, GRIA2, GYPB, HAO1, HBD, HBG1, HBG2, HBQ1, HEMGN, IFIT1B, IGF2BP2, IL1RAPL1, ISCA1, ITLN1, KANK2, KRT1, KRT38, KRT78, KRTAP9-3, LCE2B, LGALS3, LRAT, MARCHF8, MBL2, MFSD2B, MIMS2, MKRN1, MRC2, MXI1, MYL9, NFIX, NPRL3, NR1H4, NRG3, OR2W3, OSBP2, PAGE2B, PLEK2, RAP1GAP, RBM38, RBP3, RBPMS2, RGS10, RIOK3, RNF182, SELENBP1, SH3GL2, SIAH2, SLC13A1, SLC15A1, SLC38A5, SLC4A1, SLC6A8, SLC7A5, SMIM1, SMIM5, SNCA, SOX21, SPHKAP, SPTB, STRADB, TENT5C, TGM2, TINAG, TLCD4, TMCC2, TMEM158, TMOD1, TNS1, TRIM10, TRIM58, TRPC4, TRPC7, UBE2O, UGT1A10, USP12, XK, YBX3
Column: Table_1.xlsx-Table_S6-Table_S6_Significantly_differentially_expressed_genes_between_HAPH_and_Cntrl_groups_via_bulk_RNA-seq

Genes (68): ABR, ACTN4, ALAS2, ANK1, ANXA1, APOA5, ARPC1B, ASAH1, BBOF1, BCL2L1, BPGM, CBR1, CFHR3, CIRBP, COMMD7, CPVL, CREG1, CSN1S1, CSN3, CTSA, CTSD, CXCL8, CYTH1, DCAF1, DMBT1, DMTN, ESD, ETFB, FADD, FAXDC2, FNBP1L, GLB1, GP9, GSTP1, HBD, HBG2, HEMGN, HMGB3, HP1BP3, IGF2BP2, KTN1, LCN1, LRRFIP2, MBL2, MDH1, MFSD2B, MYL9, MYO5A, NOP58, NPRL3, NUP188, PPP3R1, PPT1, PZP, RAB4B, RBPMS2, S100P, SEC14L4, SLC38A5, SMIM5, SRP14, SRP9, TENT5C, TPP1, TRIM58, UBE2O, VWF, YWHAQ
Column: Table_1.xlsx-Table_S7-Table_S7_Significantly_differentially_expressed_proteins_between_HAPH_and_Cntrl_groups_through_proteomic_profiling

Paper: PMC12436134
